Gene lists read by software from the paper's tables and supplementary files (Rummagene). Names were converted to human gene symbols, whatever the organism studied; row order is not kept.

Genes (14): ADAM8, CLEC4D, EIF2AK2, ELANE, GCA, GFM1, GTF2F1, MRPS34, MRRF, NCBP2, POLR2H, RPL11, RPS21, STX5
Column: DataSheet_1.docx-1-Gene
Caption: and pediatric studies and ii datasets with small number of samples (Table 1 and **Supplementary Material 1**)  Supplementary Methods, figures, and tables  Click here for additional data file

Genes (170): AARS1, ACSS1, AGPAT5, AMPD3, AMPH, APEH, APMAP, APRT, ARRB1, ARRB2, ASAP1, ATP6V0A1, AZU1, BCL2, BPI, BTF3, CA1, CACNA2D3, CAMP, CAMSAP1, CASP6, CCT8, CD5, CD99, CDK6, CEBPE, CHUK, CKAP5, COPS7B, COPS8, CORO1B, CPNE5, CPSF1, CR1, CRYZ, CSGALNACT2, CYB5R1, CYFIP1, DDX24, DDX46, DLC1, DNAJC3, DNAJC8, DPP7, DRG1, DYNLT1, DYSF, ECHS1, EFHD2, ELANE, EMG1, ENO1, EPHB1, EPRS1, ERP29, ESYT1, ESYT2, EXOC2, FLOT1, FLOT2, FYN, G6PD, GCA, GGH, GLO1, GLUD1, GMPR, GP9, H1-2, H6PD, HDHD5, HK3, HLA-DQA1, HMGB2, HMGN1, HP1BP3, INTS10, ISG20, ITGA2B, ITGAM, KARS1, KLHL42, LAMP2, LDHA, LIMK2, LPCAT2, LRPPRC, LSM4, LTF, M6PR, MAPK1, MCCC1, MGLL, MLKL, MMP8, MMRN1, MPEG1, MPO, MRPS35, MVP, NAE1, NAMPT, NAT10, NCF4, NLRC4, NOP56, NOP58, NT5C3A, OLFM4, OXSR1, PABPC1, PACSIN2, PADI4, PAFAH1B3, PAXX, PDCD10, PGD, PHB2, PLBD1, POLR1C, PPA1, PRPF31, PRTN3, PTBP1, PTGES3, PTGS1, PXK, RAB22A, RAB27A, RAB32, RAD23B, RALB, RANBP1, RAP1GDS1, RNASE3, RPA1, RPS2, RPS21, RPS6KA1, S100A12, S100A8, S100P, SCPEP1, SDF2L1, SDHA, SEPTIN9, SERPINA1, SERPINB9, SET, SF3A3, SHMT2, SIL1, SLC2A1, SLMAP, SNX27, SP100, SPARC, SPCS1, SPI1, STK3, STXBP5, SYNRG, TACC1, TBX21, TOP2A, TOR4A, TRIP12, TTC38, VAT1, VPS29
Column: DataSheet_5.xlsx-A-Gene_Name
Caption: genes/proteins that were co‐differentially expressed in the transcriptome and proteome profiles (Figure 2A and **Supplementary Material 5**)  Merge of DEGs and DEPs, and Community Information  Click here for additional data file

Genes (691): AARS1, ABCA5, ABI1, ACADSB, ACADVL, ACAT1, ACAT2, ACO2, ACOT7, ACSBG1, ACSS1, ACTA2, ACTN4, ACTR3B, ACTR6, ADISSP, ADK, ADPGK, ADSS2, AFAP1L1, AFG2A, AFG3L2, AGPAT5, AIF1, AIFM2, AK9, AKR7A2, ALDH4A1, ALDH9A1, ALOX5, AMACR, AMPD2, AMPD3, AMPH, ANKMY1, ANKRD16, ANKRD18B, ANKRD30A, ANKRD30B, ANKRD31, ANKRD44, ANKRD62, ANO2, ANXA4, AP2A1, AP2B1, AP2S1, APAF1, APBB1IP, APEH, APMAP, APOA5, APOOL, APPL2, APRT, ARF3, ARHGAP30, ARHGEF18, ARIH1, ARL6IP5, ARRB1, ARRB2, ARVCF, ASAP1, ASAP2, ATAD3A, ATG4D, ATIC, ATP13A1, ATP1A3, ATP2B1, ATP5PD, ATP6V0A1, AZU1, B4GALT1, BACC1, BANF1, BBS1, BCCIP, BCL2, BCL9L, BKGD, BLVRA, BPI, BTAF1, BTF3, C21orf91, CA1, CACNA2D3, CALML3, CALR, CAMP, CAMSAP1, CAPG, CAPNS1, CAPNS2, CASP1, CASP6, CAT, CAVIN2, CCDC102A, CCDC18, CCDC47, CCDC7, CCDC81, CCL5, CCN2, CCT8, CD177, CD226, CD2AP, CD36, CD48, CD5, CD99, CDC123, CDC42BPB, CDC50A, CDH6, CDK6, CDK9, CDKN1B, CDS2, CDV3, CEACAM8, CEBPE, CENPVL3, CEP135, CFL1, CFL2, CHD1, CHI3L1, CHMP5, CHUK, CKAP5, CLIC2, CLINT1, CLIP2, CNTN1, CNTNAP2, COPB1, COPG1, COPS7B, COPS8, COPZ1, CORO1B, COX5B, CPNE1, CPNE5, CPSF1, CR1, CRBN, CRLF3, CRYBG1, CRYZ, CSGALNACT2, CSK, CSNK2A2, CTSC, CTSD, CYB5R1, CYBB, CYC1, CYFIP1, CYP4F12, CYTH2, DARS1, DBT, DBX2, DCXR, DDX24, DDX3Y, DDX46, DDX6, DEFA1, DEGS1, DERL1, DLC1, DLG2, DLGAP4, DNA2, DNAJB1, DNAJC3, DNAJC8, DNM1L, DOCK2, DPM1, DPP3, DPP7, DRAP1, DRG1, DYNC1I2, DYNLT1, DYSF, ECE2, ECHS1, EEF1G, EFHD2, EIF2B4, EIF3C, EIF3D, EIF3K, EIF3L, EIF4G2, ELANE, ELF1, ELOC, EMG1, EMILIN1, ENO1, ENTPD2, EPHA3, EPHA5, EPHB1, EPRS1, EPS8L2, EPX, ERP29, ESYT1, ESYT2, ETFBKMT, ETFDH, EVPL, EXOC2, EZR, FAF2, FAM184A, FARP2, FBL, FKBP4, FLOT1, FLOT2, FMNL1, FRMD6, FTL, FYN, G6PD, GANAB, GBF1, GBP7, GCA, GCK, GGH, GIMAP1, GLO1, GLUD1, GMPR, GNA11, GNB3, GNL3, GOLGA2, GOLPH3, GP9, GPI, GRB2, GRIK5, GRIPAP1, GRK6, GSTM2, GYS1, GZMH, H1-10, H1-2, H2AC12, H3-4, H4C1, H6PD, HACD4, HARS1, HCN4, HDAC1, HDAC6, HDGFL2, HDHD5, HEATR3, HELZ, HIRA, HK3, HLA-A, HLA-B, HLA-DQA1, HMGB2, HMGN1, HMGXB3, HNRNPAB, HNRNPCL2, HNRNPD, HNRNPUL1, HOXB5, HP1BP3, HSPA5, IDE, IDNK, IFI16, IFIH1, IKBKG, ILK, IMPA1, INA, INPP5B, INTS10, IRAG2, ISG20, ITGA2, ITGA2B, ITGA6, ITGAM, ITGB2, ITGB7, IWS1, JPT2, KARS1, KATNAL1, KBTBD4, KCNA5, KCNIP2, KDM3B, KDM4C, KHDRBS1, KIAA0232, KIF20B, KLHL4, KLHL42, KLK12, LAMP1, LAMP2, LARP1, LBP, LCN2, LCP1, LCTL, LDAH, LDHA, LDHAL6A, LEMD2, LIMK2, LMNB2, LMTK1, LPCAT2, LPP, LRG1, LRPPRC, LSM4, LSP1, LTA4H, LTBP1, LTF, LYZ, M6PR, MAP1S, MAP2, MAP3K15, MAP4, MAP4K2, MAP7D1, MAPK1, MAPKAPK3, MATR3, MCCC1, MCEMP1, MDH1, MECP2, MED24, MEFV, MEMO1, MET, MGLL, MIA2, MLKL, MMP8, MMP9, MMRN1, MNDA, MORC2, MPEG1, MPHOSPH9, MPO, MRPL15, MRPS31, MRPS35, MRTO4, MTA1, MTAP, MTBP, MTCL2, MVP, MYADM, MYBBP1A, MYL1, MYL9, MYLK3, MYO18A, MYO1D, MYO1E, MYO7B, MYO9B, MYOF, MYRF, NAALADL2, NAE1, NAMPT, NANS, NAPB, NAT10, NCAPG, NCBP1, NCF2, NCF4, NCK1, NCLN, NCSTN, NDUFA10, NDUFB10, NDUFS1, NDUFS3, NDUFV1, NIPSNAP3A, NKX2-6, NLRC4, NLRX1, NOP56, NOP58, NOSIP, NPM1, NSDHL, NSUN5, NT5C3A, NUCB2, NWD1, NXF1, OFD1, OGT, OLFM4, OSBP, OSTF1, OXSM, OXSR1, P4HB, PABPC1, PACSIN2, PADI4, PAFAH1B2, PAFAH1B3, PAK2, PANK2, PAPOLA, PARP1, PARP14, PAXX, PBRM1, PCDHA11, PCK1, PCK2, PCNA, PCYT1B, PDCD10, PDE1A, PDK1, PDLIM5, PEF1, PFKP, PGD, PGLS, PHB2, PHGDH, PHKB, PHLPP2, PIN4, PIP4P2, PLBD1, PLEKHH3, PLXDC2, PLXNA3, PMS2, PNMA2, POFUT1, POLR1C, POLR2B, POLR2C, POLR3A, PPA1, PPP1R21, PPP2R2A, PPT1, PRAMEF6, PRDM15, PRPF31, PRSS12, PRTN3, PSIP1, PSMA1, PSMD1, PSMD5, PSTPIP1, PTBP1, PTGES3, PTGS1, PTGS2, PTPN11, PTPRK, PXK, PYCARD, RAB12, RAB22A, RAB27A, RAB30, RAB32, RAB3GAP1, RAB43, RAD21, RAD23B, RALB, RANBP1, RANBP6, RAP1GDS1, RASAL3, RASGRP2, RBBP6, RBM25, RBMXL3, RCC1, RDH11, RDX, RESF1, RHOA, RHOXF1, RHPN2, RIPOR1, RNASE3, ROBO1, ROCK2, RPA1, RPIA, RPL21, RPL31, RPLP0, RPS16, RPS19, RPS2, RPS21, RPS3A, RPS4X, RPS6KA1, RPS6KA3, RSF1, RTCA, S100A11, S100A12, S100A8, S100A9, S100P, SCAF4, SCCPDH, SCFD1, SCFD2, SCG3, SCPEP1, SDCBP, SDF2L1, SDHA, SDHB, SEC31A, SEMA3C, SEMA4D, SEPTIN1, SEPTIN7, SEPTIN8, SEPTIN9, SERPINA1, SERPINB9, SET, SETDB2, SF3A3, SHMT2, SHPRH, SIGLEC7, SIL1, SIM2, SIN3A, SIRT2, SLC25A12, SLC25A24, SLC27A3, SLC2A1, SLC2A14, SLC2A3, SLMAP, SMARCA1, SMG8, SNAP23, SNRPF, SNX27, SP100, SP140L, SPARC, SPCS1, SPECC1L, SPHKAP, SPI1, SRP14, SRP9, SRSF9, SSMEM1, STAT2, STIP1, STK3, STK38L, STK4, STRIP1, STXBP5, SUPT5H, SURF4, SWAP70, SYNE3, SYNRG, SYTL1, TACC1, TAP2, TBX21, TCEA1, TCEAL2, TCF25, TCHP, TCIRG1, TCN1, TERF2, TF, THEMIS2, THOC6, TIPRL, TKT, TM9SF2, TMEM109, TMX4, TNFAIP3, TNFAIP8, TOP2A, TOR1AIP1, TOR4A, TPM4, TPT1, TRAF3IP3, TRIM7, TRIML2, TRIP11, TRIP12, TRPM4, TSG101, TTBK2, TTC38, TTC7B, TTC8, TUBB6, TUBGCP2, TXNL1, UBA3, UBE2K, UBE2NL, UBLCP1, UBQLN1, UBTF, UFL1, ULK3, UQCRC1, USP13, USP29, USP44, USP54, UTP14A, VAPB, VARS1, VAT1, VNN2, VPS29, VWA3B, VWA8, WAS, WDR5B, XPC, XPNPEP1, XPO1, XRCC5, XRN2, XYLT1, YBX1, YES1, ZC3H11B, ZGRF1, ZNF512, ZNF571, ZSCAN5B
Column: DataSheet_5.xlsx-B-Proteome; DataSheet_4.xlsx-C-Gene_name; DataSheet_4.xlsx-D-Gene_Name

Genes (513): ABCA13, ABHD17B, ABI1, ABL1, ACTR1A, ACTR1B, ADAM10, ADAM8, AGPAT2, AIM2, AMPD3, ANAPC5, ANAPC7, ANPEP, ANXA1, ANXA2, AP1S2, AP2A1, AP2B1, AP2S1, APAF1, APBB1IP, APRT, ARIH1, ARPC1A, ARRB1, ARRB2, ASB13, ATG7, ATP11B, ATP6V1D, ATP8B4, AZU1, B4GALT1, BATF, BCL2, BCL2L1, BCL6, BIRC2, BIRC3, BIRC5, BLK, BPI, BRI3, BST1, BTLA, C1QA, C1QC, C3AR1, C4BPA, CAB39, CALR, CAMK2D, CAMP, CAPN1, CAPZA2, CARD11, CARD9, CASP1, CASP8, CBLB, CCL5, CCR2, CCT2, CCT8, CD177, CD1C, CD1D, CD200R1, CD226, CD274, CD28, CD300LB, CD36, CD3D, CD3E, CD4, CD40LG, CD44, CD46, CD55, CD74, CD79A, CD79B, CD81, CD86, CD8A, CD96, CD99, CDA, CDC16, CDC23, CDC34, CDC50A, CDKN1A, CEACAM3, CEACAM8, CEBPD, CFD, CFL1, CHI3L1, CHUK, CLEC10A, CLEC2D, CLEC4D, CLEC4E, CLEC7A, COL17A1, COPB1, CPNE1, CPPED1, CR1, CREG1, CRISP3, CSF1R, CSF2RA, CSF3R, CSK, CST3, CTLA4, CTSA, CTSB, CTSC, CTSD, CTSG, CTSL, CTSO, CTSS, CUL1, CYB5R3, CYBB, CYFIP1, CYSTM1, DBNL, DCTN2, DEGS1, DNAJC13, DNAJC3, DNAJC5, DNM2, DOCK2, DOK3, DPP7, DUSP10, DUSP3, DUSP5, DUSP6, DYNC1I2, DYNLT1, EGF, EIF2AK2, EIF4E3, EIF4G2, EIF4G3, ELANE, ELOC, EPX, FAF2, FASLG, FBXL12, FBXL13, FBXL5, FBXO21, FBXO30, FBXO32, FBXO6, FBXO9, FBXW2, FBXW4, FCAR, FCER1A, FGR, FOLR3, FPR1, FTL, FUCA1, FYN, GALNS, GATA3, GBP1, GBP3, GBP4, GBP7, GCA, GGH, GM2A, GNLY, GNS, GRB2, GRN, GSTO1, GSTP1, HCK, HEBP2, HERC6, HGF, HLA-A, HLA-B, HLA-DMB, HLA-DOA, HLA-DOB, HLA-DPA1, HLA-DPB1, HLA-DRA, HLA-DRB5, HLA-F, HPSE, HSPA5, HSPA8, HUWE1, IDH1, IFI16, IFI27, IFIH1, IFITM2, IFNAR1, IFNLR1, IKBKG, IL10, IL10RA, IL10RB, IL11RA, IL12RB1, IL18BP, IL18R1, IL18RAP, IL1R2, IL1RN, IL27RA, IL2RB, IL32, IL4R, IL7R, ILF2, IMPDH1, IMPDH2, IP6K2, IRAK2, IRAK3, IRAK4, IRF4, IRF7, IRF8, IRS2, ISG15, ISG20, ITGA2B, ITGA4, ITGAM, ITGAX, ITGB2, ITGB5, ITGB7, ITK, JAK1, JAK2, JAK3, KBTBD6, KCTD6, KEAP1, KIF11, KIF3B, KIF3C, KIF5B, KIFAP3, KLHL2, KLHL20, KLHL3, KLHL42, KLRB1, KLRD1, KLRF1, KLRG1, LAG3, LAMP1, LAMP2, LAMTOR3, LBP, LCK, LCN2, LCP1, LILRA5, LRG1, LTA4H, LTB, LTF, LY86, LY96, LYZ, MAP2K2, MAP2K3, MAP2K6, MAP3K8, MAPK1, MAPK13, MAPK14, MAPK3, MAPK9, MAPKAPK2, MAPKAPK3, MARK3, MCEMP1, MEF2A, MEFV, MET, MEX3C, MGAM, MGST1, MIB2, MKRN1, MMP25, MMP8, MMP9, MNDA, MOSPD2, MPO, MS4A3, MVP, MYC, MYD88, MYO10, MYO9B, NBEAL2, NCF2, NCF4, NCK1, NCKAP1L, NCSTN, NEDD4, NFATC3, NFKBIE, NLRC4, NLRP1, NLRX1, OLFM4, OLR1, ORM2, ORMDL3, OSBPL1A, OSCAR, OSM, P2RX1, P4HB, PADI2, PAFAH1B2, PAG1, PAK1, PAK2, PEA15, PEBP1, PECAM1, PELI1, PGRMC1, PI3, PIK3AP1, PIK3CB, PIK3R1, PIK3R4, PITPNA, PJA1, PJA2, PLAC8, PLCG1, PLD1, PPP2CB, PPP2R5A, PPP2R5C, PPP2R5D, PRCP, PRKACB, PRKCD, PRKCQ, PRKDC, PRTN3, PSMA1, PSMA4, PSMB8, PSMB9, PSMC4, PSMD1, PSMD5, PSME1, PSTPIP1, PTEN, PTGES2, PTK2B, PTPN11, PTPN4, PYCARD, QPCT, QSOX1, RAB10, RAB18, RAB27A, RAB31, RAB7A, RALGDS, RAP1GAP, RAP2C, RASAL3, RASGRP1, RASGRP2, RASGRP3, RBBP6, RCHY1, RELA, RETN, RHOA, RHOG, RIPK2, RNASE2, RNASE3, RNASE6, RNASEL, RNF126, RNF135, RNF144B, RNF6, RNF7, RPS6KA1, RPS6KA3, RPS6KA5, S100A11, S100A12, S100A8, S100A9, S1PR1, SAR1B, SDCBP, SEC24A, SEC31A, SERPINA1, SERPINB1, SERPINB10, SH2D1B, SHOC2, SIAH2, SIGIRR, SIRPA, SLAMF6, SLC11A1, SLC2A3, SLC2A5, SLCO4C1, SMAD3, SMARCA4, SNAP23, SOCS2, SOCS3, SOS1, SOS2, SP100, SPTA1, STAT2, STAT5B, STOM, STX3, STXBP2, SURF4, TAP2, TARM1, TBK1, TCN1, TGFA, TLN1, TLR1, TLR4, TLR5, TLR7, TLR8, TNFAIP3, TNFRSF1A, TNFRSF25, TNFRSF9, TOLLIP, TOM1, TPP2, TRAT1, TRIM25, TRIM56, TRIM68, TRIP12, TRPM2, TSPAN14, TXK, UBA3, UBA6, UBE2E1, UBE2E2, UBE2G2, UBE2H, UBE2J1, UBE2K, UBE2L6, UBE2N, UBE2Q2, UFL1, UNC13D, VAMP3, VAMP7, VAMP8, VASP, VAT1, VAV3, VHL, VNN1, WAS, WSB1, XRCC5, XRCC6, YES1, YPEL5, ZAP70
Column: DataSheet_5.xlsx-D-Immune_System

Genes (58): ANAPC5, ANAPC7, ASB13, ATG7, CBLB, CDC16, CDC23, CDC34, CUL1, ELOC, FBXL12, FBXL13, FBXL5, FBXO21, FBXO30, FBXO32, FBXO6, FBXO9, FBXW2, FBXW4, HERC6, HUWE1, KBTBD6, KCTD6, KEAP1, KLHL2, KLHL20, KLHL3, KLHL42, MEX3C, MIB2, MKRN1, NEDD4, PJA1, PJA2, RBBP6, RCHY1, RNF126, RNF144B, RNF6, RNF7, SIAH2, SOCS3, TRIP12, UBA3, UBA6, UBE2E1, UBE2E2, UBE2G2, UBE2H, UBE2J1, UBE2K, UBE2L6, UBE2N, UBE2Q2, UFL1, VHL, WSB1
Column: DataSheet_5.xlsx-D-Unnamed_6

Genes (42): ANXA2, AZU1, BPI, CCT2, CCT8, CPPED1, CREG1, CTSA, CTSC, CTSG, CYB5R3, DNAJC3, DPP7, ELANE, FAF2, FTL, FUCA1, GALNS, GCA, GGH, GM2A, GNS, GRN, HEBP2, IMPDH1, LYZ, MNDA, MPO, ORM2, PADI2, PLAC8, PRKCD, PRTN3, PSMD1, PTGES2, PYCARD, RETN, RNASE2, RNASE3, SDCBP, UNC13D, VAT1
Column: DataSheet_5.xlsx-D-Azurophil_granule_lumen

Genes (7): CCR2, CCR3, CCR4, CCR7, CX3CR1, CXCR3, CXCR4
Column: DataSheet_5.xlsx-D-C-C_chemokine_receptor_activity

Genes (168): AQR, BMS1, CLNS1A, CNOT11, CNOT7, CPSF1, CSTF1, CSTF3, CTNNBL1, DCP2, DDX46, DDX5, DDX6, DHX9, DKC1, DNAJC8, EBNA1BP2, EIF4A2, ELAC2, EMG1, ETF1, EXOSC1, EXOSC2, EXOSC4, EXOSC6, EXOSC9, FBL, FTSJ1, GAR1, GEMIN4, GEMIN5, GNL3, GSPT2, GTF2F1, GTF2F2, GTPBP3, HNRNPD, HNRNPF, HNRNPR, HNRNPU, HNRNPUL1, HSPA8, IMP3, IMP4, LSM4, MPHOSPH10, MPHOSPH6, MTO1, NAT10, NCBP1, NCBP2, NOL11, NOP10, NOP2, NOP56, NOP58, NSUN2, NSUN4, NSUN6, NUCLEOLIN, NUP160, NUP205, NUP210, NUP43, NUP54, NUP85, NUP88, NXF1, NXT1, PABPC1, PAN2, PAPOLA, PARN, PDCD7, POLR2B, POLR2C, POLR2H, POP5, PPIE, PPIL1, PPP2R2A, PRPF19, PRPF31, PRPF4, PRPF6, PRPF8, PTBP1, PUS7, RAN, RBM17, RBM28, RBMX, RIOK1, RIOK3, RNMT, RNPS1, RPL11, RPL12, RPL13, RPL13A, RPL14, RPL18, RPL21, RPL22, RPL28, RPL30, RPL31, RPL36, RPL37, RPL4, RPL8, RPLP0, RPS16, RPS19, RPS2, RPS21, RPS28, RPS29, RPS3A, RPS4X, RPS6, SF3A1, SF3A2, SF3A3, SF3B3, SKIC8, SLBP, SMG8, SNRNP200, SNRNP70, SNRPA, SNRPA1, SNRPC, SNRPD2, SNRPF, SNU13, SRSF10, SRSF11, SRSF5, SRSF7, SRSF9, SUPT5H, TEX10, THOC5, THOC6, TNPO1, TRIT1, TRMT10C, TRMT112, TSEN15, TSEN34, TSEN54, U2SURP, UPF3A, UPF3B, UTP14A, UTP25, UTP3, UTP6, WBP11, WBP4, WDR18, WDR36, WDR43, WDR75, XPOT, XRN2, YBX1
Column: DataSheet_5.xlsx-E-Unnamed_1

Genes (57): AQR, CPSF1, CSTF1, CSTF3, CTNNBL1, DDX46, DDX5, DHX9, DNAJC8, GTF2F1, GTF2F2, HNRNPD, HNRNPF, HNRNPR, HNRNPU, HNRNPUL1, HSPA8, LSM4, NCBP1, NCBP2, PAPOLA, POLR2B, POLR2C, POLR2H, PPIE, PPIL1, PRPF19, PRPF31, PRPF4, PRPF6, PRPF8, PTBP1, RBM17, RBMX, RNPS1, SF3A1, SF3A2, SF3A3, SF3B3, SNRNP200, SNRNP70, SNRPA, SNRPA1, SNRPC, SNRPD2, SNRPF, SNU13, SRSF10, SRSF11, SRSF5, SRSF7, SRSF9, U2SURP, UPF3B, WBP11, WBP4, YBX1
Column: DataSheet_5.xlsx-E-Unnamed_6

Genes (60): BMS1, DDX18, DDX56, DKC1, EBNA1BP2, EMG1, EXOSC1, EXOSC2, EXOSC4, EXOSC6, EXOSC9, FBL, GAR1, GTPBP4, IMP3, IMP4, KRI1, LYAR, MPHOSPH10, MPHOSPH6, MRTO4, NAT10, NGDN, NOL11, NOLC1, NOP10, NOP2, NOP56, NOP58, NSA2, NSUN3, NSUN4, NSUN5, POP5, REXO4, RIOK1, RIOK3, RPF2, RPS6, RPUSD4, RRP12, RRP1B, RRP8, RSL1D1, SHQ1, SNU13, TEX10, TFB2M, TRMT112, TSR2, UTP14A, UTP25, UTP3, UTP6, WDR18, WDR36, WDR43, WDR75, XRN2, ZNHIT6
Column: DataSheet_5.xlsx-E-Unnamed_11

Genes (85): DAP3, EEF1B2, EEF1G, EEF2, EIF1AX, EIF2B1, EIF2B4, EIF2B5, EIF2S3, EIF3B, EIF3C, EIF3D, EIF3F, EIF3K, EIF3L, EIF3M, EIF4A2, EIF4H, EIF5B, ETF1, GFM1, GSPT2, MRPL11, MRPL13, MRPL14, MRPL15, MRPL16, MRPL17, MRPL18, MRPL28, MRPL3, MRPL33, MRPL35, MRPL37, MRPL39, MRPL43, MRPL9, MRPS21, MRPS23, MRPS26, MRPS27, MRPS30, MRPS31, MRPS33, MRPS34, MRPS35, MRPS7, MRRF, PABPC1, RPL11, RPL12, RPL13, RPL13A, RPL14, RPL18, RPL21, RPL22, RPL28, RPL30, RPL31, RPL36, RPL37, RPL4, RPL8, RPLP0, RPS16, RPS19, RPS2, RPS21, RPS28, RPS29, RPS3A, RPS4X, RPS6, SPCS1, SPCS3, SRP14, SRP68, SRP72, SRP9, SRPRB, TRMT112, VARS1, VARS2, YARS1
Column: DataSheet_5.xlsx-E-Unnamed_16

Genes (15): CBX3, DNMT1, EHMT2, H2BC11, H2BC5, HDAC1, MBD3, MTA1, PHF1, RBBP7, SIN3A, TAF1B, TAF1D, TTF1, UBTF
Column: DataSheet_5.xlsx-E-Unnamed_21

Genes (27): DAP3, MRPL11, MRPL13, MRPL14, MRPL15, MRPL16, MRPL17, MRPL18, MRPL28, MRPL3, MRPL33, MRPL35, MRPL37, MRPL39, MRPL43, MRPL45, MRPL9, MRPS21, MRPS23, MRPS26, MRPS27, MRPS30, MRPS31, MRPS33, MRPS34, MRPS35, MRPS7
Column: DataSheet_5.xlsx-E-Unnamed_26

Genes (40): ACAT1, ACAT2, ACO1, ACO2, ACSS1, ACSS2, ADPGK, CAT, DLAT, ECHS1, ENO1, FH, G6PD, GCK, GLUD1, GOT1, GOT2, GPI, H6PD, HK2, HK3, IDH1, IDH2, IDH3B, IDNK, MDH1, MDH2, PFKP, PGD, PGK1, PGLS, PKM, PRPS1, RPIA, SDHA, SDHB, SDHC, SUCLG2, TKT, TKTL1
Column: DataSheet_5.xlsx-F-Unnamed_1

Paper: PMC8477441
